Source: Rummagene, which extracts columns of genes from supplementary tables. Genes are given as human symbols even where the study used another organism, and not in the table's order.

Genes (7): PRSS1, BRCA2, ATM, CDKN2A, BRCA1, PALB2, STK11
Column: v1.xml-Table_1-Genes

Genes (8): PDX1, ABO, NR5A2, ETAA1, TP63, MYC, ZNRF3, SUGCT
Column: v1.xml-Table_2-Nearest_Gene_s

Paper: PMC5873957
